Paper: PMC12367970
Gene lists read by software from the paper's tables and supplementary files (Rummagene). Names were converted to human gene symbols, whatever the organism studied; row order is not kept.

Column: 13353_2024_922_MOESM1_ESM.pdf-4-Target
Genes (33): CARD8, CD28, KLF4, TP53, ATM, SMAD3, STAT1, KRAS, VIM, VEGFA, ABCB1, RHOBTB1, SLC26A2, CXCR4, MMP1, HIF1A, IGF1R, MIF, CDK6, PLOD2, IGF1, NAMPT, IRAK1, DEK, CLU, DUSP4, ESR1, BTG1, JUN, FAM177A1, HSPD1, BCL2, IL6

Column: 13353_2024_922_MOESM1_ESM.pdf-4-CD274
Genes (38): FNBP1, ATM, LURAP1L, NAA25, TFPI, TP53, IFNG, HIF1A, NAMPT, SIK1, THBS1, UBE3C, KRAS, SMAD3, JUN, PDCD1, TUBB2A, PRNP, VCAM1, CAMSAP1, IL6ST, AVL9, LIG4, SLC19A1, STAT1, SLC2A3, PLAUR, STAT3, BMS1, ABCB1, IL6, ATXN2L, IGF1R, PRKAR1A, HMOX1, TTLL5, ENTPD1, ETNK1

Column: 13353_2024_922_MOESM1_ESM.pdf-5-FOS
Genes (41): PRKAR1A, PACSIN2, NAMPT, VEGFA, TFPI, PLAUR, DEK, IL1RN, ITGB5, NDEL1, DAG1, MEX3C, NOS3, NAA25, MIF, FOS, STXBP2, STAT1, FAS, SMAD3, CTNNB1, TNFAIP3, CXCL8, TLR4, CAT, IL6, STAT3, FLNB, TGM2, ICAM1, HLA-DPA1, TGFB1, FAM177A1, CCL5, CCL2, DUSP1, ENTPD1, BCL2, IFNG, NT5E, STIM1

Column: 13353_2024_922_MOESM1_ESM.pdf-5-CCL5
Genes (43): IGF1R, CCR4, LPP, IL6ST, STAT3, FBN1, VCAM1, TNFAIP8, MMP2, EGF, STAT1, MMP9, FAM177A1, FOXP1, IL6, AVL9, HLA-G, BCL2, PTX3, IGF1, JUN, GSTP1, FOS, HLA-A, IL6R, MAP2, PLAUR, TRIM13, CALD1, CAT, VIM, CTTN, NOS3, CXADR, CXCL8, AR, SPP1, IRF1, ETV6, MAPK1, NAA25, BTG1, SLC2A3

Column: 13353_2024_922_MOESM1_ESM.pdf-6-SNAI1
Genes (45): JMJD1C, CTNNB1, TUBB2A, SIK1, MMP3, NAA25, IL1RN, CALD1, TGFB1, REEP3, AVL9, FBN1, TIMP2, LTA, STAT3, MIF, ATG16L1, GNG11, PSTPIP1, ASAP1, SIPA1L1, HLA-DPA1, CAMSAP1, PRORP, VIM, MMP2, ATM, THBS1, FOSB, FOSL2, NDEL1, IL6R, BRD2, MSN, MEX3C, TIMP1, HYAL1, TWIST1, HLA-B, JUN, ETNK1, UBE3C, TCF7L2, ZFC3H1, MMP9

Column: 13353_2024_922_MOESM1_ESM.pdf-6-PRNP
Genes (45): FOS, TIMP1, SH2B3, JMJD1C, SNAI1, NR4A2, IL6R, SPP1, TGFB1, CCL20, POSTN, SIPA1L1, CALD1, CD83, MTX1, CXCR4, RERE, THBS1, CTNNB1, RHOBTB1, ANXA11, AR, MMP3, BTG1, FBN1, TNFAIP3, STAT1, KLF4, DAPK1, NAMPT, DAG1, ELK3, TLR4, HIF1A, FAS, ABCB1, ADA, TWIST1, STAT3, NCAM1, CAT, ETV6, GNG11, ETNK1, ICAM1

Column: 13353_2024_922_MOESM1_ESM.pdf-7-DDIT3
Genes (45): IRF1, UBE2E1, MSN, PROS1, FLNB, EGR1, IL32, TRIM13, ASAP1, ISG20, TNFRSF11B, MAPK1, TIMP2, USO1, MME, ITGB5, GEM, HLA-A, ANKRD9, IL7R, GSTP1, NT5E, ABCC3, IL6, LPP, MAFF, TNIK, ZFC3H1, TNFSF15, CCL2, CXCL1, CXCL16, B4GALT5, SPP1, PACSIN2, PTX3, SH2B3, TNFAIP3, DUSP1, PLOD2, TGM2, PLK2, MAP2, CRB1, IL6ST

Column: 13353_2024_922_MOESM1_ESM.pdf-7-REEP3
Genes (43): LRBA, DUSP4, AOPEP, GNG11, NGF, IL2RB, PSTPIP1, TNFAIP6, CAT, HSPA6, ATN1, TFDP1, WWOX, IGF1, MTX1, TCF7L2, MMP9, BCL2, HFE, MECP2, CXCL10, ADRB2, ATIC, ACACA, FOSB, HYAL1, ENTPD1, HSPD1, VEGFA, GMPR, MMP2, FOSL2, PSMB9, PRORP, CXCL8, ADGRL2, SIPA1L1, TNFAIP8, IL4R, BMP4, CDK6, BRD2, JMJD1C

Column: 13353_2024_922_MOESM1_ESM.pdf-8-VEGFA
Genes (45): NR4A2, PROS1, CD274, CLU, TLR4, ADA, KLF4, IL6R, GAS6, DUSP1, IL18, LIG4, CXCL1, DDIT3, RERE, MMP1, TNFRSF11B, ELK3, CALD1, VIM, CTTN, RHOBTB1, IL6ST, FBN1, SLC26A2, ISG20, EGR1, GEM, FAS, CD83, PRNP, TIMP2, HMOX1, IL7R, PTX3, TP53, ANXA11, MAPK1, ABCB1, DAPK1, PLOD2, CXCR4, TNFAIP3, SLC2A3, LPP

Column: 13353_2024_922_MOESM1_ESM.pdf-8-UBE2E1
Genes (45): GNG11, POSTN, ATG16L1, HLA-B, IRAK1, FOSL2, ADGRL2, LTA, HLA-C, HSPA6, IGF1, USO1, WWOX, AOPEP, ABCC3, JUN, BRD2, SH2B3, ACACA, TCF7L2, BMS1, ADRB2, ETNK1, IL4R, LRBA, CRB1, BMP4, LURAP1L, IL2RB, MAFF, TFDP1, TNIK, TNFAIP6, KSR1, TNFAIP8, PLK2, EGF, GMPR, ATN1, IL32, ANKRD9, THBS1, ASAP1, B4GALT5, ATXN2L

Column: 13353_2024_922_MOESM1_ESM.pdf-9-NCAM1
Genes (44): STIM1, CALD1, IL18, MECP2, UBE3C, SLC26A2, CARD8, VEGFA, ZFC3H1, PRKAR1A, GAS6, CXADR, DUSP4, CD28, MMP9, FLNB, PTPN2, TNFSF15, NOS3, SIPA1L1, FOXP1, JUN, TNFRSF1B, SLC2A3, CCL20, HLA-G, CD83, SNAI1, CD274, CCR4, THBS1, CDK6, CLU, ATXN2L, STXBP2, ANXA11, RERE, LPP, CTNNB1, ITGB5, IL6ST, MME, KLF4, CXCL1

Column: 13353_2024_922_MOESM1_ESM.pdf-9-TIMP1
Genes (42): ETNK1, SH2B3, TNFAIP8, IL32, TFDP1, TNFAIP3, TWIST1, TIMP2, FOSB, CXCL10, ATIC, CXCL16, KSR1, ASAP1, NGF, PDCD1, ERAP2, SIK1, SLC2A3, PRORP, PSMB9, JMJD1C, HLA-B, TNIK, MEX3C, HFE, USO1, SLC19A1, PTPN2, AOPEP, TNFRSF1B, FOS, ABCC3, TTLL5, DUSP4, GMPR, NAA25, HLA-C, FNBP1, HLA-DPA1, SIPA1L1, TRIM13

Column: 13353_2024_922_MOESM1_ESM.pdf-10-Gene
Genes (37): ETS1, MAPK14, TGFB2, RNF19A, TCF4, CCL5, SOCS1, IL6, ESD, BLTP1, SCAF11, CFH, MAP2K7, AMD1, SOCS5, IL6ST, CXCL8, TLR4, DPYSL5, ARIH1, CXCR4, PTPN2, VEGFA, EPRS1, POLDIP2, STAT1, XIAP, ICAM1, NFE2L2, VCAN, FAS, SOCS3, PIK3CG, SOD2, IFNG, CRK, IL1RAP

Column: 13353_2024_922_MOESM1_ESM.pdf-10-CD274
Genes (40): TJP1, BRAF, CKB, HLA-B, RTN4R, SMUG1, VCAN, NR3C1, CXCL8, LCN2, ERAP2, PTPRF, ARIH1, EPRS1, ETS1, IL6, MAP2K7, ACAN, PTPN2, ERAP1, HLA-C, ANXA11, AIMP1, SIRT1, KLF4, IL18, PIK3CA, MYD88, PIK3CG, SOCS3, RASGRP1, SOD2, IFNB1, PTEN, MAPK14, SOCS1, TCF4, STAT1, TNFRSF1A, ICAM1

Column: 13353_2024_922_MOESM1_ESM.pdf-11-VEGFA
Genes (44): HLA-C, TGFB2, STAT1, FAS, IL18, NR3C2, RNF19A, LCN2, HLA-B, CRK, PIK3CB, IL1RAP, CD274, SOCS5, AMD1, CFH, ACAN, ARIH1, MAPK1, SOD2, IL6, CD46, ATF7IP, EGF, PTPRF, IL6ST, SMUG1, BRAF, AQP1, ESD, ERAP1, ANXA11, EPRS1, ATN1, RTN4R, RASGRP1, VCAN, XIAP, RELA, CXCR4, KLF4, VIP, TLR4, NFE2L2

Column: 13353_2024_922_MOESM1_ESM.pdf-11-IL6ST
Genes (38): BLTP1, IL6ST, MAPK1, ANXA11, RELA, MYD88, ERAP2, CD46, IFNG, RASGRP1, AIMP1, VIP, ETS1, HLA-C, EGF, NR3C1, ATN1, TGFB2, NFE2L2, VCAN, ATF7IP, TJP1, SOD2, VEGFA, IFNB1, CRK, CXCL8, KLF4, PIK3CB, PTEN, AHR, TRAF5, RNF19A, XIAP, AMD1, ARIH1, FAS, HLA-B

Column: 13353_2024_922_MOESM1_ESM.pdf-12-IL6ST
Genes (43): DAG1, CTNNB1, PACSIN2, NT5E, FAM177A1, ENTPD1, CCL3, STXBP2, SELE, TFPI, CXCL8, BCL2, SMAD3, IL1RN, STIM1, JUN, DEK, NAA25, HIF1A, IL6, PLAUR, THBS1, MEX3C, ICAM1, IL2, NAMPT, KRAS, CTLA4, STAT1, ITGB5, NOS3, CAT, NLRP3, STAT3, VCAM1, FLNB, VEGFA, CCL2, TGM2, FOS, HLA-DPA1, OLR1, PRKAR1A

Column: 13353_2024_922_MOESM1_ESM.pdf-12-IFNG
Genes (42): MMP9, CXCL8, STAT3, NDEL1, BGLAP, TLR4, IGF1, AR, VCAM1, AVL9, LPP, FAM177A1, EGF, SPP1, S100A12, FOXP1, CCL5, JUN, MMP2, TNFAIP3, IL6R, PLAUR, DUSP1, TRIM13, FOS, FBN1, ICAM1, MIF, IL6, BCL2, TLR2, IL6ST, ETV6, FAS, TGFB1, NAA25, IGF1R, TNFAIP8, MAPK1, CD226, STAT1, VIM

Column: 13353_2024_922_MOESM1_ESM.pdf-13-BTG1
Genes (45): PLAUR, TWIST1, CALD1, ETNK1, SIK1, LTA, SNAI1, TCF7L2, CTTN, SLC2A3, RNF103, NOS3, MAP2, UBE3C, ZFC3H1, TLR10, CAT, CAMSAP1, CCR4, IRF1, TUBB2A, CCR7, IL6ST, HLA-A, IGF1R, NAA25, ZMIZ1, HLA-G, TIMP1, FOSB, CD8B, CXADR, ATG16L1, MEX3C, HLA-DQA1, TIMP2, ASAP1, AVL9, GSTP1, CXCR2, BRD2, PTX3, NDEL1, REEP3, C5

Column: 13353_2024_922_MOESM1_ESM.pdf-13-PRKCQ
Genes (41): TWIST1, HLA-DQB1, MSN, HLA-B, MIF, GNG11, MTX1, STAT3, IL6R, HYAL1, VIM, HLA-DPB1, THBS1, CALD1, POSTN, FBN1, TIMP1, CTNNB1, HLA-DPA1, TGFB1, MMP2, JMJD1C, SIPA1L1, CCL20, FAS, SNAI1, PRNP, SH2B3, IL1RN, PSTPIP1, BEND2, MMP9, JUN, SPP1, MMP3, ETNK1, NAMPT, FOSL2, TNFAIP3, ATM, PRORP

Column: 13353_2024_922_MOESM1_ESM.pdf-14-IL6R
Genes (45): TLR4, IL7R, HIF1A, HLA-A, DDIT3, STAT1, ADA, FLNB, RHOBTB1, ETV6, DUSP2, FOS, CXCR4, GSTP1, DHCR7, STAT3, EGR1, AREG, IL6ST, DAPK1, ABCB1, IL1A, DUSP1, NR4A2, CD83, CTNNB1, RERE, HSPA14, NCAM1, ICAM1, MMP3, GATA3, FBN1, DAG1, CAT, BTG1, GEM, TGFB1, AR, ELK3, ANXA11, CXCL1, IL6, CALD1, KLF4

Column: 13353_2024_922_MOESM1_ESM.pdf-14-IRF1
Genes (45): ITGB5, NRBF2, MAFF, NR4A3, USO1, TGM2, IL32, MSN, UBE2E1, NKD1, MAP2, MME, NT5E, EBPL, ISG20, CXCL16, ZFC3H1, TNIK, ANKRD9, PLK2, PER1, TNFAIP3, LPP, CCL2, TIMP2, TNFSF15, ABCC3, PLOD2, ASAP1, PROS1, NLRP1, SPP1, TRIM13, B4GALT5, SH2B3, PSMC6, REEP3, VTCN1, CRB1, TNFRSF11B, MTSS1, PTX3, PACSIN2, RSBN1, MAPK1

Column: 13353_2024_922_MOESM1_ESM.pdf-15-BRD2
Genes (44): VEGFA, TAP1, GNG11, JMJD1C, HFE, FOSB, GMPR, ADRB2, HYAL1, GSTT1, HSPA6, IL2RB, PSTPIP1, AOPEP, ATIC, TFDP1, CXCL8, FOSL2, NGF, ADGRL2, ITPA, CXCL10, IGF1, CTTNBP2, ACAD8, BCL2, WWOX, DUSP4, TNFAIP8, ACACA, TCF7L2, CCR5, DYSF, H2BC8, BMP4, IL4R, ATN1, SIPA1L1, TNFAIP6, PSMB9, RASGEF1B, SH3BGRL2, LRBA, PRORP

Column: 13353_2024_922_MOESM1_ESM.pdf-15-MMP9
Genes (45): CD274, CAT, CXCL1, BCL2, SLC26A2, TLR4, HSPD1, ELK3, CXCR4, EGR1, IL7R, VIM, ABCB1, ANXA11, ENTPD1, DAPK1, IL1B, ADA, FAS, NR4A2, TP53, FBN1, MTX1, HERPUD2, MECP2, CD83, GADD45A, CLU, VEGFA, MMP2, GAS6, IL6ST, DDIT3, RBM47, HMOX1, DUSP1, CALD1, RHOBTB1, CDK6, RERE, KLF4, IL6R, MMP1, CTTN, GEM

Column: 13353_2024_922_MOESM1_ESM.pdf-16-IL10
Genes (45): DCLRE1C, USO1, TCF7L2, UBE2E1, BMS1, PRNP, TNFAIP3, FCHSD2, TNFAIP8, IL32, CRB1, ADRB2, POSTN, ASAP1, LURAP1L, TIMP2, LPP, IL18, MAPK1, MAML2, ETNK1, RAB27A, BRD2, PLOD2, IGF1, B4GALT5, PLK2, ABCC3, SLC2A3, SH2B3, ATXN2L, TNFRSF11B, PTX3, LTA, TNIK, NFKBIA, IL4R, PROS1, IL2RB, ISG20, ATN1, ANKRD9, TNF, MAFF, LIG4

Column: 13353_2024_922_MOESM1_ESM.pdf-16-EGF
Genes (43): ZFC3H1, NCAM1, CD274, ATG16L1, HLA-B, IL6ST, CARD8, JUN, VEGFA, IRAK1, ACACA, FOSL2, BMP4, PRKAR1A, ADGRL2, CD83, RERE, ELF2, DUSP4, ZNF395, TNFAIP6, PTPRC, SIPA1L1, GMPR, SIAE, ATXN2L, WWOX, HLA-C, PTPN2, KSR1, GNG11, HSPA6, CTNNB1, UBE3C, IL23R, CDK6, CLU, TNFRSF1B, TNFSF15, THBS1, LRBA, AOPEP, TFDP1

Column: 13353_2024_922_MOESM1_ESM.pdf-17-MMP9
Genes (45): NOS3, CCL19, TTLL5, TNFAIP3, ANXA11, FOXP1, SH2B3, SLC2A3, HLA-G, CIITA, TRIM13, PGM5, PTPN22, FNBP1, CD28, CXCL1, CALD1, ETNK1, CCL27, ERAP1, TIMP1, ASAP1, KLF4, ITGB5, CD247, USO1, FLNB, MECP2, CXADR, STXBP2, TIMP2, CCR4, GAS6, LPP, IL18, CCL20, SAG, MEX3C, MME, IL32, ABCC3, SLC26A2, STIM1, TNIK, SNAI1

Column: 13353_2024_922_MOESM1_ESM.pdf-17-CXCL16
Genes (45): C4BPA, SLC19A1, FUT2, HLA-C, DUSP4, ACAN, CALCR, DPP4, TFDP1, ERAP2, PDCD1, GMPR, TNFRSF10C, SELP, HFE, CSF3, NAA25, LILRA5, HLA-DPA1, TNFAIP8, TNFRSF1B, NT5C1A, NR1I3, CXCR3, GZMB, JMJD1C, ITGA2B, PTPN2, TNFRSF1A, SIK1, IL33, ACP5, CXCL10, CACNA1I, COMP, FOSB, NGF, PSMB9, NCR2, GPR35, CREM, TWIST1, UNC13D, SEC14L2, HLA-B

Column: 13353_2024_922_MOESM1_ESM.pdf-18-hsa-miR-146a-5p
Genes (36): IRAK1, DEK, CARD8, NAMPT, PSMA3, PLOD2, TP53, CLU, BCL2, MMP1, IGF1, ATM, VEGFA, MIF, STAT1, TTN, KRAS, CD28, ABCB1, KLF4, ZFAND3, ESR1, DUSP4, HSPD1, JUN, SLC26A2, CXCR4, BTG1, HIF1A, IGF1R, CDK6, IL6, SMAD3, HBEGF, RHOBTB1, FAM177A1

Column: 13353_2024_922_MOESM1_ESM.pdf-18-KSR1
Genes (44): PRNP, ACRBP, VCAM1, FNBP1, CAT, MTHFR, KIF5A, FOS, UBE3C, CTLA4, CTNNB1, THBS1, NLRP3, TREML1, SLC19A1, CCL3, SIK1, PLAUR, ETNK1, LIG4, NAA25, CRYGD, AVL9, IL6ST, IFNG, PDCD1, SIPA1L1, PYDC1, BMS1, OSM, HMOX1, CAMSAP1, ATXN2L, CD274, LURAP1L, VIM, ENTPD1, STAT3, TUBB2A, PRKAR1A, ICAM1, SLC2A3, TTLL5, TFPI

Column: 13353_2024_922_MOESM1_ESM.pdf-18-Unnamed_0
Genes (38): TRIM13, BGLAP, ITGB5, TLR2, FOXP1, STXBP2, MMP2, AR, IL2, MEX3C, CCL2, NOS3, NT5E, FAS, TGFB1, MAPK1, IL6R, OLR1, ETV6, CXCL8, FLNB, NDEL1, TGM2, IL1RN, TNFAIP3, DUSP1, STIM1, LPP, SPP1, TLR4, MMP9, S100A12, CCL5, SELE, CD226, HLA-DPA1, PACSIN2, DAG1

Column: 13353_2024_922_MOESM1_ESM.pdf-18-hsa-miR-146a-5p_1
Genes (38): TNFAIP8, CTTN, GNG11, RNF103, PTX3, GSTP1, REEP3, CCR7, TCF7L2, BRD2, C5, TIMP1, ASAP1, FOSL2, SNAI1, CALD1, CCR4, ZMIZ1, CXADR, LTA, TWIST1, HLA-G, CD8B, TIMP2, PRKCQ, ATG16L1, EGF, FOSB, MAP2, HLA-DQA1, HLA-DQB1, ZFC3H1, JMJD1C, HLA-A, CXCR2, IRF1, TLR10, FBN1

Column: 13353_2024_922_MOESM1_ESM.pdf-18-AOPEP
Genes (42): RERE, ANXA11, IL1A, IL7R, ADA, SIPA1L1, ERAP2, GATA3, HYAL1, SLC2A3, DHCR7, GEM, ISG20, MSN, CCL20, HLA-DPB1, PSMC6, PSTPIP1, AREG, SH2B3, EGR1, ATIC, NCAM1, DUSP2, DAPK1, HLA-B, CD83, MTX1, MMP3, NR4A2, ELK3, PROS1, TNFRSF11B, DDIT3, FOS, PRORP, POSTN, MME, BEND2, PER1, HSPA14, CXCL1

Column: 13353_2024_922_MOESM1_ESM.pdf-19-UBE2E1
Genes (21): VTCN1, NRBF2, MTSS1, B4GALT5, MAFF, ABCC3, TNFSF15, NLRP1, USO1, NKD1, IL32, NR4A3, CRB1, CXCL16, EBPL, PSMB9, RSBN1, CXCL10, TNIK, PLK2, ANKRD9

Column: 13353_2024_922_MOESM1_ESM.pdf-19-ADRB2
Genes (21): IL2RB, RASGEF1B, TNFAIP6, ATIC, ACAD8, LRBA, IL4R, NGF, DYSF, CTTNBP2, ITPA, CCR5, BMP4, GMPR, SH3BGRL2, TAP1, HFE, TFDP1, ATN1, HSPA6, WWOX

Column: 13353_2024_922_MOESM1_ESM.pdf-19-GSTT1
Genes (20): IL1B, HLA-C, FCHSD2, GADD45A, GAS6, HERPUD2, DCLRE1C, NFKBIA, RBM47, MAML2, IL18, TNF, ACACA, ADGRL2, H2BC8, PTPRC, IL10, SIAE, AOPEP, RAB27A

Column: 13353_2024_922_MOESM1_ESM.pdf-19-KSR1
Genes (21): ERAP1, IL23R, UNC13D, CD247, PTPN2, PTPN22, ERAP2, SAG, CIITA, ITGA2B, CCL19, COMP, FUT2, TNFRSF1B, LILRA5, ELF2, ZNF395, PGM5, IL33, CCL27, NT5C1A

Column: 13353_2024_922_MOESM1_ESM.pdf-19-C4BPA
Genes (21): GPR35, PYDC1, TNFRSF10C, TREML1, CREM, OSM, CALCR, CXCR3, TNFRSF1A, SEC14L2, CACNA1I, GZMB, CSF3, DPP4, ACP5, NCR2, ACRBP, CRYGD, ACAN, NR1I3, SELP

Column: 13353_2024_922_MOESM1_ESM.pdf-20-Target_gene
Genes (31): NHERF2, IL6ST, CCL2, CXCR4, FAS, CTLA4, SOCS3, IL6, TJP1, VEGFA, CXCL8, CFH, PIK3CA, EPRS1, MAPK14, NR3C1, ZEB2, ICAM1, CCL8, SIRT1, SOD2, XIAP, PTEN, IL2, SOCS1, ETS1, NLRP3, TRPV2, AIMP1, STAT1, TCF4

Column: 13353_2024_922_MOESM1_ESM.pdf-20-IL1RN
Genes (37): TLR2, VEGFA, ARIH1, STAT1, CXCL8, AHR, TJP1, IL1RAP, ANXA11, HMGB1, AMD1, IL6ST, CRK, IL6, CD46, ESD, FAS, GRAP2, DECR1, TGFBR3, IFNG, MYD88, AIMP1, MAP2K7, RASGRP1, ICAM1, PIK3CG, S100B, NR3C1, HLA-C, TRAF5, CCL5, S100A12, KLF4, HLA-A, TLR4, EGF

Column: 13353_2024_922_MOESM1_ESM.pdf-21-NFE2L2
Genes (43): CFH, RNF19A, VCAN, PIK3CB, GEM, RELA, ATN1, MTX1, CXCR4, ATF7IP, IL10, BLTP1, CD274, TLR4, CYP24A1, ADM, AMD1, IL6ST, SOCS5, EGR2, XIAP, TRAF5, ARIH1, AQP4, PIK3CD, HMOX1, VEGFA, HLA-C, IL1RAP, MAPK1, ANXA11, RASGRP1, ANXA1, VIP, IL1B, HLA-B, CRK, DNER, KLF4, SOD2, TGFB2, IFNB1, FAS

Column: 13353_2024_922_MOESM1_ESM.pdf-21-IL15
Genes (43): SOD2, IL23R, PRKCD, ESD, CD46, AHSA1, ATF7IP, EGF, MAP6, BLTP1, MBTPS2, XIAP, ARIH1, HLA-B, IL6ST, ETS1, P2RX7, AMD1, NR3C2, EPCAM, SCAF11, NFE2L2, RNF19A, RTN4R, VCAN, IL18, VIP, MAPK1, BRAF, IL17D, LCN2, PTPN2, ALB, ANGPT1, PTPRF, AQP1, PLA2G15, TNF, SMUG1, ATN1, PIK3CB, HLA-C, PLXNA2

Column: 13353_2024_922_MOESM1_ESM.pdf-22-TCF4
Genes (39): TRAF5, SCAF11, PTPRF, SOCS3, SOCS1, SOD2, VCAN, ANXA11, RNF19A, RASGRP1, CXCL8, RELA, DPYSL5, POLDIP2, AQP1, AIMP2, CRYAA, TNFRSF1A, VEGFA, ERAP1, TRIB2, NFE2L2, SOCS5, NR3C2, AKR1B1, TCF4, CD274, EPRS1, EXTL3, ASS1, TJP1, ADO, ICOS, TGFB2, CD46, KLF4, CKB, NR3C1, SIRT1

Column: 13353_2024_922_MOESM1_ESM.pdf-22-CYP27B1
Genes (41): ETS1, AIF1, CD40, CKB, GPR35, SAG, PSMB9, RTN4R, CCL20, ANXA11, LCN2, PIK3CA, HLA-C, HLA-B, BRAF, TNFRSF1A, NLRC4, SMUG1, IL18, MZB1, ARIH1, IFNB1, VCAN, ACAN, EPRS1, MAPK3, NOS2, PTPRF, TM7SF2, ERAP2, PDCD1, MAP2K7, ERAP1, CXCL16, IFNL2, CXCL10, PIK3CG, CRK, ATN1, PTPN2, CFI

Column: 13353_2024_922_MOESM1_ESM.pdf-23-Genes_142
Genes (27): SOD2, PTEN, NLRP3, PIK3CA, XIAP, VEGFA, IL6, FAS, CCL8, IL6ST, ETS1, SIRT1, MAPK14, CCL2, STAT1, SOCS3, SOCS1, NR3C1, TCF4, TJP1, CXCL8, CTLA4, IL2, CFH, ICAM1, CXCR4, TRPV2

Column: 13353_2024_922_MOESM1_ESM.pdf-23-AIMP1
Genes (28): TLR4, AMD1, CRK, IL1RN, NHERF2, ZEB2, IL1RAP, IFNG, ESD, DECR1, EPRS1, S100B, EGF, RASGRP1, KLF4, CCL5, HLA-C, HMGB1, TGFBR3, MAP2K7, TRAF5, S100A12, TLR2, GRAP2, AHR, ANXA11, ARIH1, PIK3CG

Column: 13353_2024_922_MOESM1_ESM.pdf-23-HLA-A
Genes (28): HMOX1, ANXA1, ATF7IP, NFE2L2, TGFB2, VIP, IL1B, MTX1, IFNB1, PIK3CD, VCAN, GEM, DNER, IL10, ATN1, AQP4, CD274, ADM, PIK3CB, EGR2, MAPK1, SOCS5, CD46, BLTP1, CYP24A1, HLA-B, RNF19A, RELA

Column: 13353_2024_922_MOESM1_ESM.pdf-23-IL15
Genes (28): ANGPT1, EPCAM, RTN4R, BRAF, IL18, AHSA1, PLXNA2, LCN2, NR3C2, MBTPS2, PTPN2, AQP1, TNF, SMUG1, SCAF11, IL17D, IL23R, EXTL3, PTPRF, MAP6, AIMP2, AKR1B1, POLDIP2, DPYSL5, PLA2G15, ALB, PRKCD, P2RX7

Column: 13353_2024_922_MOESM1_ESM.pdf-23-TRIB2
Genes (26): CFI, CCL20, ADO, CRYAA, ERAP1, CXCL10, AIF1, ACAN, TNFRSF1A, NOS2, MZB1, IFNL2, PSMB9, CXCL16, CYP27B1, PDCD1, SAG, CD40, ICOS, GPR35, NLRC4, TM7SF2, ERAP2, MAPK3, ASS1, CKB
